Paper: PMC12286382 (part 2 of 2)
Source: Rummagene, which extracts columns of genes from supplementary tables. Genes are given as human symbols even where the study used another organism, and not in the table's order.

Column: ppat.1013157.s007.csv--293_KCNA6
Genes (2027): PLEKHB2, MAVS, RPF2, PTBP1, BTAF1, SDF2L1, SZT2, ACE, UBA2, TDP2, INTS1, HNRNPH3, SCAI, UBN2, POU4F1, KLHL17, NOL6, GLO1, FRMD4A, SAMM50, LAMA5, NAA50, REEP5, ATP5MC3, KDM1A, PLEKHM3, RPF1, CCND2, VCF2, MACROH2A1, TWNK, SLC1A3, DNHD1, TANC2, KDELR2, VTI1B, MARS1, GMPR2, GET3, NDUFAF3, PIN1, RAB3B, DDX27, CIT, PHIP, RPS24, MBNL3, PGP, RPS17, DMAC1, C1D, WDR43, PRRC2C, DAAM2, WWC3, NF1, RPS26, NDUFA13, RPN1, BPTF, NDUFAF2, SAFB2, TMEM126B, FAT3, MRPS12, CHUK, NRBP1, SMIM30, RPS2, TDG, H3-3B, TOM1L2, LAMA1, NRAS, THAP12, TLE2, PNN, OAT, TRAM1, GPX1, MRPL27, TMEM106C, TMA7, RBMX, SOD1, MFSD12, FREM2, TMEM248, DYNLT1, PPAT, HEATR1, PALM, CALM2, TOMM40, ELOB, EGR1, CDC42BPA, YWHAZ, NLGN2, FUS, FEN1, CCDC86, MMADHC, NIPSNAP3A, NDUFAF8, LAMA3, ISCA2, SDC3, ID1, SMIM15, ZNF593, CFL1, RPN2, LRRC20, MINDY2, MIB1, PGRMC1, PRPF19, DNTTIP2, COX7A2, EPB41L1, TOMM6, HMGCR, KPNA3, RRM2, NOP56, ATF1, NDUFS5, SDHD, MAD2L1, SLC2A3, RBIS, ARF4, FH, APEX1, CPSF3, NOP16, MRPL21, PSMG1, ATP5MC2, GREB1, SC5D, GTF3C6, SET, PIGQ, SLC35F5, COA3, RPL37A, RPAIN, LPP, GSPT1, DDX39A, CHTF18, AKAP9, TMT1A, LONP1, CLTC, CDC123, ATP2A2, PANK2, UBE2V2, SF3B6, QRSL1, CALM3, GJA1, TWF1, SNRPA1, MTHFD1, GLI4, PRPF6, IPO5, NAV2, RCN2, CUTC, TPM3, NIP7, ACVR2B, POLR3K, BTF3, FAM149A, EIF2A, ABI2, RAPH1, HDAC2, SLC25A33, TIMM10, CUL1, ATG2A, SLC25A3, FAT1, MRPL11, MRPL51, CELSR1, JUND, ZNF805, TM9SF1, SNU13, LRP6, PSMD12, ERCC6, RPS7, STT3B, MCL1, MRPL12, MGAT2, VCPIP1, BOD1L1, RPL24, PRMT6, BAIAP2L1, MRPL22, ASXL2, HSPH1, PSMD13, GMNN, CALM1, FRAT1, DPM1, OGFRL1, SS18L2, HMGN1, KARS1, UTP11, EIF6, PLPPR3, UBA52, FBXL20, EIF3G, TM9SF2, LAPTM4A, SARNP, MORN2, PPIF, CCDC47, RPAP3, RPS6, NDFIP2, PLXNB2, CANX, CAPRIN1, CLPTM1L, HELZ, BEX3, SRP19, FRMD6, SEC24C, ZBTB44, ATXN2L, PRPS1, ADGRL1, SAFB, CGN, TMEM38B, RPS5, RPL31, TMED5, ATP2B4, RRP1B, POMP, CDC42BPG, KSR2, EIF2S1, ATM, DOC2A, TAF1D, SULT4A1, KLHL36, NDUFA2, RPL11, RRP7A, RIOK2, DDX1, MYL6, RBX1, CD109, XRN1, HSPG2, NOL7, TP53RK, MTA2, SEC31A, SESN2, GNPDA1, FLNB, LAMP1, ENSA, RNASEH2C, BCAM, HSP90AA1, MTCH2, C9orf40, NDUFB9, SLC5A6, CROCC, SESTD1, MRPS7, MAP3K10, NDUFA11, EMC7, HOXD9, PSPH, RPL32, THYN1, PCK2, FIGN, FBXW5, SEM1, SRPRA, NDUFV2, PTTG1IP, RNF44, PPP1R8, AKIRIN1, SEC61G, MMP15, MRPL58, RTCA, PHF14, RBM22, UQCC4, METTL2A, MLLT6, PPAN, RINT1, RPS13, ERBB2, SEC61B, TFAM, PINX1, EIF2B3, URM1, TMEM129, CARMIL1, EIF4G2, PLXND1, POLR2H, SLC25A29, MAPK1IP1L, DPH3, HNRNPA0, PACS1, MPV17L2, ATP5F1C, ATP5IF1, CRYZ, RPL7L1, MYO9A, DDIT4, KIAA1958, ITPA, NUTF2, SNW1, IGFBP5, RPL39, CACNB4, METAP1, PRCC, UFD1, SPCS2, EIF3I, EXPH5, SSR1, STT3A, SAR1A, DNAJC12, TRIM45, CYC1, PPM1G, ATP1B3, LLPH, PSMC5, LIFR, HADHB, G3BP1, NKX2-2, ORC3, ALG5, ZIC3, PTAR1, PIK3CD, GAB1, HSD17B12, EBNA1BP2, IPO11, KIF1A, REPS1, LLGL1, NDUFA8, TNRC6B, CKS1B, CHCHD2, ORMDL2, NAA20, TMEM175, PPP1CA, DHX37, SLFN5, SLC35E2B, PPIH, NOL10, RPS15A, VAPA, KPNB1, PGAM1, RPSA, ATIC, UQCRH, LMBRD2, YAE1, PAGR1, CHAC2, EEF1B2, PTRH2, PGAP1, KIAA0319L, MRPL40, CENPX, LTAP1, PFDN2, ULK2, ATP5PB, UCHL1, UBE2J2, PUM3, CMPK1, LRRC59, NAA38, PTRHD1, EIF3E, MRPL9, SAPCD2, TMEM164, EIF2B4, POP4, GCNT2, FARSA, SYNE1, LIN28B, ATP8A1, DRG1, PCMT1, PPRC1, PDLIM1, ATAD5, NUP133, MYH14, PHYKPL, ELP5, COPS5, PGGHG, ARPC1A, TXNDC12, MCRS1, KIAA2013, DEGS1, STRAP, TRERF1, BRK1, CCT4, TRMT61A, H2AX, SRSF2, SLC25A5, STAG1, DHCR7, TCEAL8, ENY2, NDUFB6, NUFIP2, DIMT1, NEBL, ZMAT2, RANBP1, SESN3, BRMS1L, HAUS1, PRMT5, UPF3B, ITPR1, ACTB, LSM5, PABPC4, EML3, CDC20, REL, CLCN7, RPIA, SPDL1, SEPHS2, GMFB, HNRNPAB, SMARCE1, RIMKLB, MTMR2, CCDC88A, AUTS2, HRAS, LCOR, SUMO1, PPA1, CRELD2, MPDU1, PIN4, ZCCHC10, CCNC, MRPL36, PEF1, MPHOSPH10, AIRIM, CEP97, RPL36AL, RBM42, SAR1B, TIMCC, DNAJC22, IGF1R, NIPBL, TOMM22, KLF12, RPL22, ADCY1, PSMA5, DCAF13, SEC23B, MFN2, PSMB2, FHIP1A, PDSS1, LMAN2, RIOK1, TATDN2, HDHD5, QTRT2, SRXN1, HOXD10, HNRNPC, ASB13, TRAFD1, RIDA, EIF3M, POLR2F, POP7, PAG1, GORASP2, IL17RC, SRP72, RPRML, ECPAS, OBSCN, RHOB, VPS35, MRPL19, PIGK, ATAD3B, GRB10, BYSL, STEEP1, NDUFB10, STARD7, HM13, PACSIN1, LDHA, PSMB3, SNRPD3, ECHDC1, HPRT1, PSMA6, SNRPG, IFT52, SORBS2, HARS1, NUCLEOLIN, RAB11FIP4, ADH5, BCAS2, METTL25B, HDLBP, COX14, DST, PPP4R1, MRPL34, PTPN2, PGM3, C12orf43, UQCRQ, PSMB7, DDOST, PPID, SRSF7, OAZ1, DARS1, VDAC3, GOLGA8B, SELENOK, MLF2, TUBA1A, SSU72, PTP4A3, ZDBF2, BOD1, TUBB4B, TMEM147, COL1A1, NOP2, PGM2, TBCA, RPL5, FBXO41, TMEM208, CEBPZ, ATP5PF, UTP15, HERC1, PFDN1, DSC3, NDUFB1, PSENEN, EIF3D, KLHL24, COXFA4, RPL12, UTP20, NSA2, MDH1, LBR, TSN, RPL21, RPL35A, TMX1, VPS13C, RRS1, LTV1, SSR2, NBEAL2, ASNSD1, DYNC1LI1, FUNDC1, NGDN, TFCP2L1, OXLD1, FAF2, ATF4, TMCO1, RALBP1, MYL12A, SAAL1, MZT1, GFRA1, C12orf75, FARSB, SRRM2, FAT4, CKB, MRPL42, CANT1, B2M, CPD, CCNA2, ARL1, CAPZA1, SQSTM1, TRMT10A, COL6A2, VPS39, MGST1, EIF3H, YTHDF2, SERP1, TSLIG3B, TAF11, ALG8, OLA1, PHF23, RPL30, COA7, CNPY2, PPT1, NYNRIN, UBE2D2, CALU, MIMS2, DNAJA1, TSLIG3A, ARL6IP4, COL2A1, SLX9, GSN, DYRK1B, ISG20L2, HTT, HSD17B11, DSP, SKA3, TACO1, HECTD4, PFKL, STC1, COA4, FBLIM1, PUS7L, RIF1, MKRN2, JMY, GREB1L, BRMS1, PCNP, PARP1, TARDBP, ATF7IP, SQLE, PGAM5, ENO1, FLOT2, TOMM5, MAT2A, TIMM22, EIF1AX, ST13, CSRNP3, MATR3, MAPRE1, TFDP1, FZD4, ZNF771, PDCD5, DAD1, PLA2G6, SPARC, PRKAA2, MEA1, CCT3, SSR3, LMNB1, ARPC2, FTSJ3, FASN, EID1, SUCLG1, TMEM170B, MRPS2, PDCL3, PFN2, CDC42SE1, GPATCH4, GALNT12, UBB, PAX2, SLC27A4, SUMO2, CDK18, AGO3, CABIN1, FBL, ASPM, UTP23, CHCHD3, C11orf58, NUP88, TTN, LNPEP, NID1, MYO6, EIF4E, NDUFAF4, LONRF2, SSB, RPS6KA2, CBX6, ARL2BP, GAB2, ALDH18A1, MRPL35, CERS2, RPL28, FYTTD1, GEMIN5, STOX2, PTK7, PSMD1, CBFB, CDK6, RBM26, DOHH, PHF5A, CBL, MRPL50, ANP32B, ID3, PSMA2, PDIA6, RAB8A, COPS3, SETD3, POU3F3, MED4, WNK1, PRELID1, ATP5MJ, UBE2J1, CNOT11, UTP4, PPIB, ARPC4, SOD2, TMEM258, ATP5F1A, SIGMAR1, ZNF460, GDI2, TMEM132E, LAMB1, MAIP1, ATP5PD, ALDH1B1, ST3GAL3, SELENBP1, USP38, SCAPER, HSP90AB1, ELF1, LRP5, TSSC4, NUCB2, SNX6, MYCBP2, RLIM, STIP1, HMGN2, SF3B1, EIF2B2, PRDM16, TMED9, MYRF, FKBP4, NT5C3A, CDK4, RPL27, SEC62, SLC35F6, METTL1, RAN, AK2, RPL14, ZNG1A, ZDHHC5, NDUFS3, SPTLC1, PLXNB1, MEAF6, USP9X, TCP1, APTX, NOP58, SMG8, KLHL18, PRTG, RHBDL3, USP16, RNF213, DNAJB11, CHD6, NCOR1, SMG1, CLINT1, VKORC1L1, SUCLA2, SMU1, N4BP2L1, CHAC1, LGALS3BP, DLGAP5, PSMC6, AIMP2, MRTO4, FUBP3, TMEM126A, ABCA2, SF3A3, SRSF1, TRIO, TSR1, RPL26L1, HMGB1, RAE1, TCEAL9, EML2, RNF8, DDX3X, H2AZ1, RBM33, VCP, FTL, ATP6V0E1, UBR4, RHEB, ITGAV, JAGN1, NDC1, IRS4, RAD23B, NIPA2, GRID2IP, HIPK2, NUP210, EIF3J, IMP3, CHRD, PSMD4, HSPA14, AHSA1, OGFOD1, PARP14, STON1, CLTA, RAP1B, MRPS21, MRPL52, RIOX2, DSTN, TMX2, CNOT7, RPL23A, TXN, ABCF2, HNRNPUL1, ADSL, TIPIN, DDX47, PSMB1, TMEM214, BLTP3A, ANKFY1, PRPF4, SBDS, CDK2AP1, NOMO1, THSD4, SF3A1, SRSF6, RPS12, RPL18, TMEM33, ARRDC1, TNRC6C, TTC1, AKAP13, GPN1, STAT5B, TMEM201, HSPA5, SMIM26, GCC2, DDRGK1, MTNAP1, JPT1, MPC2, HNRNPDL, AP3M1, CIP2A, IMP4, NPTX1, ALYREF, LAPTM4B, AP2S1, ALKBH8, BMS1, ATP5PO, STUM, ISYNA1, ILDR2, ASS1, TRMT112, VPS33A, PTMA, EEF1A1, ATP6V1G1, MRPL23, BLTP1, UBXN7, RBM34, AAR2, SRSF3, GUK1, DMXL1, TMBIM6, CKS2, DENR, DHX9, GPRIN3, ABR, MRPS34, PDCD4, CD164, PSMB6, INTU, SNRPE, NIBAN1, MRPL47, SPEN, SLC6A9, PSMD10, NDUFB8, NDUFAB1, USP34, LRR1, KCNA6, GPR153, SCD, POLE3, MYDGF, ZGRF1, DNAJA2, COPB1, PITPNM2, GEMIN2, POLR1B, USP1, PTPN14, CARS1, USP49, SRP68, PAQR8, MORF4L2, PLD6, COPS4, MEGF8, HNRNPH1, GAPDH, PFDN4, SLC5A3, PRDX5, TXNRD1, ANKRD11, SON, DOCK11, IPO8, AHNAK, FRAS1, IFT57, RAD51C, ZBTB40, TFRC, ITGA2B, SNRPB, RRP9, MACF1, C11orf96, ZFHX4, SNRPF, NCOA7, PTPRG, DNAJB6, POLDIP3, DDX56, INTS7, EMC8, RPUSD1, INTS13, TIMMDC1, IDE, TMEM178B, NDUFA5, ESD, MRPL18, FAM162A, ZW10, GPT2, PSMD3, PRKDC, YWHAE, TCEA1, RPS27, FOXO3, NBEAL1, GOLT1B, CRLS1, RTN3, NFYC, RPL37, COQ8A, PSMA1, SLC43A1, METTL16, PRR14L, THAP11, GSTP1, ZDHHC6, ARPC3, EARS2, LANCL2, PGD, ACADM, COPB2, BAZ2A, PSMC4, CCBE1, CCT7, DNAJC8, CDC42, TMED10, ITGB3BP, SCFD1, PERP, UROD, ADI1, SPCS1, NHP2, CAPZA2, CACYBP, CSNK1A1, CHPF, MRFAP1, ABCE1, PEX3, SUB1, MRPL57, PDK3, BRWD1, NXF1, SUMO3, TP53I11, CREB5, RNF14, P4HB, ZMPSTE24, AUP1, PHGDH, RPS16, TRA2A, BSN, MSRB1, LDHB, SLC9A5, H1-10, RBM12, KCMF1, SFT2D1, MRPL48, RPS8, GPBP1, PSMC3, AARS1, RPL23, STAT2, ELOF1, PA2G4, METTL5, RBM17, PAICS, NRCAM, PRDX4, BRCA2, DUS3L, BCLAF1, TRIAP1, TRIM2, CHD2, EXOSC5, TMED7, DUSP1, RBM14, SLC35F2, SNX3, RNF7, GAL, AHNAK2, NAV1, CISD2, MRPS35, CCDC90B, ERGIC3, PRR36, LAMTOR4, LARGE2, PWP1, DDX50, HMGCS1, GLRX5, FABP5, RRP1, PPP2CA, NR2C2, CSPG4, TNFRSF10D, MSTO1, AGRN, PSMD11, HNRNPK, ZNF704, IMPDH2, EDF1, KMT2C, ZFR, CHORDC1, PRP4K, PTDSS1, ARNT2, THADA, PSMA7, PLCB1, RCC1, DDX21, TMPO, TBCE, GCSH, PHC3, CCT6A, U2AF1, FNIP2, CNOT12, URB2, ABL2, INSR, RTRAF, EMC3, COX8A, DBI, COX6C, DNM1, OSTC, ZKSCAN1, AP2M1, KDELR1, PSME3, RFK, B4GALT6, TMEM237, RPL13, TWSG1, UGDH, PURB, TSC22D3, RNF2, EIF2AK1, COIL, GHITM, TSPYL1, RPS20, CEP131, SELENOF, COPS2, IDI1, NDUFA1, PSMC1, CCDC117, MRPS23, LAP3, TRPM7, PDIA4, ABCA3, MTDH, NUDCD1, FBLN1, ZNF532, COX7C, IPO9, RPL9, SLC16A2, RABGGTB, CLP1, UBE2D3, NDUFA12, HBS1L, BTBD2, CNIH4, RPS27A, SEPTIN7, HNRNPA3, ICMT, ZNG1B, NOTCH3, INO80C, CYB5R4, RPL38, TPP2, RRP36, SNRPC, SYTL4, NCDN, ACADVL, EHBP1L1, POU2F1, SUGT1, PPP1CC, UTP14A, HNRNPLL, BZW1, OSTM1, SERBP1, CNIH1, DYNC1I2, WDR4, GFUS, POGLUT2, SLC38A2, TRA2B, COX5B, ATG5, DPM2, YWHAQ, GNL3L, COX11, WNK2, COA6, HELZ2, DHX15, DCTN4, C8orf33, GNL3, ALS2CL, EIF3K, CENPF, PARK7, ERF, RUVBL1, SERPINH1, HIVEP2, INTS6, RPL6, PRDX3, SYNE2, DOCK3, MCMBP, ABHD14B, MSX1, RACK1, OLIG2, PUS1, SAMD11, MALSU1, DDB1, ABHD3, PSMD14, DHX34, H3-3A, XRCC5, SLC35A4, EGFR, ATF5, PSMB4, UMPS, ANP32A, BMF, PXDN, COL5A1, DHCR24, TTC27, FASTKD5, PLEKHH2, NOL11, SAMHD1, PPM1H, SACS, SLC39A6, CYBA, CDC6, MYL12B, BZW2, ARFIP2, NANS, PNP, RPS15, RPS11, DDX20, GAS6, ATP1A1, EIF5, YARS1, CTNNB1, PRMT1, RBM39, SPPL2B, YWHAB, MAGOH, INO80D, VIM, RHOA, TARBP1, CCT2, HNRNPA1, TPRKB, COMMD2, DNAJC10, COPS7A, SNRPB2, DYNC2H1, DDX24, THUMPD1, PEAK1, IDH1, AMD1, TATDN1, PAK1IP1, DNAJB9, YARS2, EI24, CNTNAP1, SELENOT, TRIR, PSMG3, DPH5, SOX11, SFPQ, SEC63, GALNT1, FAU, CMSS1, RAI1, KNSTRN, MAT2B, AKAP11, MAGOHB, RPL29, SYAP1, ACAP3, SRP14, SF1, HERC2, PLAGL2, VDAC1, PRDX1, RPS14, PRELID3B, HNRNPM, LSM7, RECQL4, FEM1B, ATP6V0B, COMMD5, ZNF609, GALNT6, FKBP1A, ZDHHC16, NSUN2, LLGL2, HSPA4, HMGN3, PSMA4, NOL8, TET1, PHACTR2, PTGES3, RALA, CSTB, ZNF652, YBX1, GGH, MED13L, CACNG8, AHCTF1, ARL16, PRKCB, BCAT1, SMARCB1, ZBTB37, DIAPH1, TIMM13, TEX10, AP3S1, RPL19, MRC2, C19orf53, PRDX6, GLMN, POLE4, BAG1, LSM3, NEDD8, BANF1, LUC7L, RPS19BP1, EIF5B, XPO1, CYCS, RPP30, FJX1, SLC7A1, PFN1, MRPS22, NAT10, CALCB, FOSB, ZPR1, PDIA3, ADGRV1, NATD1, JUN, CENPW, ZBTB10, MAP3K2, USP7, NHSL3, UQCRFS1, HSPA8, HSP90B1, NDUFA9, LTBP4, SVIL, SEC23IP, TUBA1B, UFC1, DOCK6, ISL2, FMNL1, ARMC6, ULBP1, PFDN5, CELSR2, RAB7A, SYNCRIP, PTS, HNRNPD, NAP1L1, SHISA2, USP14, JMJD6, RPL36, CYB5B, PRPF38A, HSBP1, TAOK1, TYK2, ASB6, PPP6C, COPS7B, COL4A1, GNB1, ACAT2, POLR1F, ARHGDIA, FAM131A, ANKRD33B, CCT8, ATP5MK, MMP16, DPYSL3, BBC3, H6PD, HAX1, COX6B1, CHCHD1, MRFAP1L1, TMED2, PHB1, CUL9, ACTL6A, NPM1, WDR45B, FSCN1, POLR2B, HOXB9, PSMB5, UGP2, TMA16, ETF1, KRT8, NHSL1, VPS26A, NIFK, SKP1, DCPH1, SLC25A17, TRMT6, MRPL46, NDUFB2, ANKS6, YBX3, MARCHF6, UBE2S, PNO1, DDX42, CCDC138, CTH, COL27A1, EPAS1, CCNB1, ELOC, TXNDC9, SAP18, ZC3H6, MRPS15, RPL41, MRPL20, GTPBP4, HIGD2A, ZDHHC3, BOLA3, FGFR2, CTNNA1, GOLGB1, SPAG9, GGA2, ANKRD36, LYPLA1, KHSRP, STARD3NL, GINS2, SSRP1, TTBK2, DCTPP1, PSMD8, NHLRC2, BTBD6, KGD4, FCF1, NACA, CAVIN1, LAMB2, PTPN18, CCN1, BIRC5, TOP2A, METTL26, OGDHL, SRSF5, ERG28, ARHGEF12, SNRNP25, RPL27A, DHTKD1, CAND1, SNX2, HNRNPL, SRPRB, YKT6, TEX15, CALR, POP1, HAT1, CSRP2, H2BC12, VLDLR, COX6A1, UBE2N, TNKS, CUL5, GGCT, MAP2K6, PFKP, ARV1, CKAP2, TRIM66, COPS9, CDR2, CD63, STOML2, GOSR2, PSMA3, SYNGR2, COMMD8, RPS23, ZNF711, FLAD1, ARRDC4, CYP51A1, SF3B5, JTB, LYAR, FAM174C, COX4I1, YRDC, RBBP7, ATP5MC1, MRPL1, RSL1D1, BUB3, SDK2, FEM1A, ALDH1L2, KTN1, MYO5C, RPS4X, POLR2L, PROX1, ZNF622, TPT1, RNF150, TXNL1, UBE2B, MRPL37, VPS13D, THOC1, TRIP13, COL18A1, ODC1, TRPS1, PSAT1, DMXL2, GRPEL1, FDFT1, UBE2I, SEH1L, SH2B3, ITPR3, SUPT16H, MTREX, SRSF9, SLAIN1, EVI5L, CNBP, HIKESHI, STMN3, CACNA1H, TIMM50, UQCR11, UBR3, VGLL3, TFB2M, VDAC2, RICTOR, SLC16A1, COPS8, AFF1, ZFHX3, AP2A1, SLC25A32, TRMT10C, ZNF410, RWDD1, ZNF207, MPDZ, HIGD1A, MRPL41, XBP1, SFI1, FLNC, PAPOLA, MRPL32, MPC1, THOC3, TMED3, LSAMP, NUS1, NABP2, PPP2R1B, NGRN, MED8, TMEM11, UTP3, SEMA6C, PDCD2, SEC11C, UQCRB, RRP12, TUBB4A, SRM, STARD9, DAZAP1, IPO4, ZNF146, CTCF, ADGRA2, PPIA, SLC35B1, U2AF2, GRIN2D, TMEM198, RPL10A, CDHR1, EIF3B, RMI2, IL17RD, ASH1L, SIVA1, NAE1, UCHL3, SYPL1, HNRNPU, PPA2, TMEM183A, DYNLL1, ECD, UACA, AGBL5, KRTCAP2, GOT2, XRCC6, ATP5ME, DDX46, DIS3, SSBP1, MDK, ESRP2, GTF3A, MNAT1, MRPL54, SEC61A1, FRMD4B, C16orf86, NUP107, TACC2, PTPRJ, CBX5, TUBA1C, MTCL2, RTF2, OGT, BRWD3, MARCKSL1, NKX2-5, MIX23, KMT2D, IDH3B, EMC10, PNPLA6, AURKAIP1, ESF1, TASOR, ONECUT2, JPT2, G3BP2, RNF138, MAN1A2, SNRPD1, HNRNPA2B1, ST3GAL1, RERE, BCCIP, ZC3H15, ATP6V1E1, ACP1, TOP1, NDRG1, NOL9, UQCRC2, CBX3, CDK1, LRP1, CORO1C, AIDA, RPL15, MID2, CD320, WDR3, USP39, WDR75, ADCY3, ATOX1, EIF4E2, STC2, COL4A2, ARF1, DNAJC2, ARPIN, RPS3A, BAIAP2, MTHFD2, DPH2, NPM3, PSMD6, RRM1, MRPL3, BAG2, RPL18A, RARS1, GNL2, BMPR2, GTPBP3, YME1L1, EIF4G1, ACTR3, STRN3, ERH, PDHB, PET100, GNAI3, MKI67, LYST, SFXN4, TNS1, SERPINF1, NRDC, RPL34, MYO15B, TMEM14B, ADAMTS7, EIF5A, CDV3, MRPS11, CNN3, SLC26A2, SRI, GALNT16, RPL22L1, NHSL2, BMP8B, CITED1, HSD17B4, DLX4, CCDC14, CORO2A, TSFM, RPLP0, HSPBP1, UBAP2L, EEF1D, VTA1, PREB, EEF1A2, NFATC3, PSMC2, SLC7A11, ELAVL1, MRPL15, GLRX3, SLC38A1, DDX49, C9orf78, MRPS5, HMBS, NCOR2, MRPL39, SP1, MED28, RPL26, AASDHPPT, KREMEN1, HSPA9, MAP1B, GJD3, MRM3, NDUFB3, NOP10, ZNF217, SBF1, MRPL13, IDH2, VPS13A, SLC19A1, ANKRD36C, DDX18, MSH2, VEGFA, UBE3D, SETD5, KPNA1, RPL13A, RTCB, R3HDM2, PDCD11, ADRM1, SLIRP, SPART, MRPS16, ZNF37A, UTP6, SELENOS, ABTB3, NUDC, SLC12A7, GAA, SRP9, C1orf52, TIMM8B, NAALAD2, ATF3, MLEC, CLNS1A, ADGRB2, METAP2, MSMO1, DCUN1D5, PCNX1, TIMM17A, ILF2, PSMD7, GRSF1, CISD1, RPA1, HDDC2, NFAT5, HOOK3, UTP18, ALMS1, ZNF22, C1QBP, INSIG1, PKD1, SSNA1, GADD45GIP1, SEPHS1, PEBP1, HSPD1, TSPAN6, CTPS1, ZBED3, RPL35, EIF2S2, ANAPC7, AHCY, CFL2, CSE1L, CSDE1, NVL, DNAJB1, ERP44, MRPS17, AGO2, LAMC1, GNPAT, CIAPIN1, MYO1C, CCT5, PCLAF, PCDH19, WDR77, KNTC1, POLR2C, RPL7, NONO, ABRACL, TOMM20, HS6ST2, PIKFYVE, DGKH, CCND1, SEC13, GRWD1, RORA, IMPDH1, SUPV3L1, PES1, H1-0, LYRM2, NAA15, LRATD2, MORF4L1

Column: ppat.1013157.s007.csv--293_LGMN
Genes (1186): ZNG1A, NUP35, RRP9, ODC1, NBEAL2, MAML3, PSMA5, DNAJC10, MRPL41, BAIAP2, MRPL11, KDELR2, POMP, GEMIN5, PDCD5, RWDD1, ERGIC2, CLCN7, CALM1, SFPQ, TMEM183A, LTV1, PET100, IFITM3, TMT1A, EVI5L, VPS35, ORC3, ATF4, GLRX3, NPM1, MAP1B, TRIR, SLC38A2, EIF2A, RAD51AP1, MRPS21, ESCO1, MORF4L2, SCOC, MRPL3, SMARCE1, NOSIP, TSLIG3A, SLC3A2, PSMC6, MAGOH, PIK3R2, PWP1, MTNAP1, PUM3, CCT2, CDR2, DHX29, SEC61A1, ITGB1BP1, CHAC2, MEIS3, KIF5B, MTHFD1, RPF1, UBAP2L, TATDN1, OBSCN, EIF4EBP1, TOP1, CLK4, TAX1BP1, RPS13, NDUFA1, ZFHX3, IDH2, USP38, LDHB, RPS27A, ZGRF1, WNK1, WIPF3, SC5D, UACA, HERPUD1, ATP5PD, CIT, PPP1R9B, NDUFB3, COPB2, ATP6V0B, DBN1, ADRM1, IRS4, NIPA2, BRMS1L, RPL30, BTBD2, DPM1, MRPS11, ZNF146, NXT2, GSKIP, XPO1, DDX24, SMIM30, TMEM38B, NDUFB9, SRSF7, MRPL27, DYNC1LI1, SELENOT, CHMP5, FREM2, HSPE1, PEA15, RPL27, CDC25A, SHISA2, SOD1, CAPRIN1, MRPS7, ARFIP2, SRPRB, PPIB, ATP5PO, NOL6, VDAC3, RPL24, WDR82, UTP6, EGR1, PREX1, SLC35B1, TRMT112, COA1, CHAC1, RPL39, NHSL1, PRKDC, RPS16, MRPL1, PSMD6, PSPH, NUDCD1, INTS1, CNOT7, PSMC1, GATA2, RPS6KA2, ELOC, ORC4, NDRG1, SLC1A3, GNL3L, LCOR, ETF1, KLHL24, RPS17, MRPL39, ZBED3, LYAR, CCT6A, CEBPB, HMMR, CTH, HMGN5, RBM17, SRPK1, PRP4K, CLTC, GAS6, METTL16, CFL2, TSC22D3, ID3, RPL31, SDHD, RPSA, RPS15A, OAT, CHUK, TSSC4, ZNF76, SRP14, EIF5, DSP, RPL32, PNO1, PPP2CA, EIF3F, MAPRE1, SKP1, PFDN2, POP1, SLC5A6, SF3B6, SLC6A9, ABHD14B, LRRC59, MSH2, TXNL1, CASP3, ICE1, RMI2, POLR2H, HSPG2, NIFK, TTN, MRPS15, MAFG, BSN, STX16, METAP2, NOP56, TUBB4A, SAFB2, NCOR2, PA2G4, TNPO1, TMEM165, PIN4, SSB, RPL36AL, PSMA7, SLC1A5, TXN, LSM3, CUL5, MYO5C, GLO1, HSF2, NACA, COX7A2, PAQR5, SYNCRIP, FUBP1, HSPA5, DDX18, ID1, ENSA, NAA20, UTP18, PSMD4, POLR1F, CDV3, TOMM40, NRBP1, CMSS1, KMT2C, PRKCA, DAZAP1, KMT2D, LAMB1, VDAC2, LRP5, TOMM5, DDX1, SLC38A1, CCDC86, NHP2, BAZ1A, HNRNPH1, VPS51, YWHAZ, TOMM6, CIRBP, HIGD1A, PES1, TCEAL1, SEC61G, CCN1, PFDN5, ISYNA1, GPATCH4, STAG1, FAM133B, RNF213, EIF5A, DNAJA2, SAFB, DAD1, BCKDHA, DCPH1, AKAP13, COL2A1, SRP72, GTF2A2, ATG2A, SKIC3, SNRPG, SQSTM1, DIS3, TRMT6, COX5B, TMEM11, RPL19, DLGAP5, TMEM198, CACYBP, QARS1, DEK, NUDC, ACTL6A, TRA2A, CHKA, RAB18, SDK2, CLIC4, AUP1, SAAL1, MRPS35, PDCD11, CBX3, NGDN, METTL5, SRSF3, TFB2M, THOC7, HSPA4, HIPK2, FOXO3, CEBPZ, TCP1, LSM5, JMJD6, SNRPD1, PCMT1, ZNF362, AARS1, SDC3, SNRPE, CDC6, ZBTB35, BLTP3A, LZIC, MATR3, CAND1, RAD23B, ORMDL2, SLC7A11, PSMC5, NSA2, SET, KRR1, MTA2, MRPL19, GNAI3, COX6A1, UQCR11, DCUN1D1, RPL12, WDR77, MPHOSPH10, RPL14, CWC22, GIPC1, ABI2, DDX50, LSM7, URB2, LGALS3BP, MRPL13, PCK2, ZNF22, IL17RD, SNX4, SZT2, NDUFAF4, PIGK, SLC25A32, AURKAIP1, TMCO1, ITGB3BP, RPS5, TIMM10, EEF1A1, CIP2A, PTRHD1, U2AF2, KPNA5, RPL11, ENO1, ANLN, MORF4L1, ZNF771, SRRM1, RNPEPL1, TRMT10C, DNAJA1, TXNDC17, MRPL18, SUB1, NUP210, NOL11, TUBB4B, CNBP, ZNF638, CCT8, LGMN, RBM14, HNRNPC, UTP20, SIRT3, SESN2, HSP90B1, NFATC3, LTBP4, RPS14, PSMB10, TIMM17A, SGPP2, PTPN18, TWNK, LAMA1, BZW1, AHNAK, MIB1, RPL6, TMED7, HSP90AB1, RACK1, CDK2AP1, SLC44A2, PSMC2, TRA2B, CLTB, ERH, SELENOS, ALDH1L2, COIL, ATP1B3, PTMA, BCAT1, ILF2, WDR43, HMGB2, PSMG1, SF3B1, UBR4, TMED2, GFUS, PINX1, RAN, CHLSN, ATP5MC3, HSPH1, GNG4, SLC25A46, LPP, QRSL1, NCAPG, RPS23, TIMM8B, YARS1, FADD, PEPD, MSRB1, HBS1L, TMEM106C, SEH1L, TSLIG3B, TCEAL8, MCFD2, DBI, CENPE, RBM22, UQCRH, HNRNPM, PNPLA6, CBX6, COL6A2, R3HDM2, SLC71A2, POLR2F, VDAC1, TM9SF3, FEN1, RPL29, PTRH2, PPIG, NSD2, THYN1, RAB5IF, TCEAL9, UBN2, VPS13D, ASNSD1, SNRPB2, ZHX1, PRPF40A, FKBP3, PSMD11, NDUFAF2, CANX, POLR2L, HSBP1, PRDX4, NAA50, PFKL, RRM1, USP15, NID1, HMGN2, DHX9, ALDH1A2, ANKRD11, TATDN2, MRPL52, SLC2A3, CAPZA2, STIP1, MTERF1, NUCLEOLIN, TDG, JTB, NAP1L4, PSMA6, SMG8, NUDT3, RAD51C, PSMD12, CWC27, FCF1, YARS2, AHCTF1, GEMIN2, RBCK1, RNASEH2B, GGA2, RCC1, TIPIN, GMFB, ATP5F1C, MSX1, HNRNPU, BMF, TAF7, SAP30, PURB, MARCHF6, ADH5, PRMT1, RRS1, UBE2B, ATAD3B, COX7C, PFDN4, RPS7, PSMA1, PUS1, TRIAP1, CRK, DPH2, NMD3, ZNF593, DDX21, CYCS, NDUFAB1, TRMU, NOP2, TSPYL1, SRSF2, TARDBP, PRELID1, LRP1, EIF2S1, MRPL50, SELENOF, SUGT1, CIAO2A, ANKFY1, COPS4, AIMP1, DRG1, BPNT1, GMNN, HSPD1, HMGCR, PRR36, CD2BP2, PTPN14, FASTKD5, PLEKHH2, KARS1, CLINT1, ATG5, RIOK2, BOD1, NAV2, OSTC, GLMN, PRPF38B, GTPBP3, GLS, LRATD2, EMC10, FABP5, HAUS2, PALM, PDCD10, TMEM33, C11orf58, HEATR3, MRPL9, RPL37A, TOM1L2, ARPIN, PIK3CD, LONP1, EIF1AX, HSPA14, FAT1, KIAA1549, ESD, ABCA3, PDIA3, FKBP4, BEND4, PDK1, SKA3, MARS1, ARRDC4, UPF3B, CKS2, BCCIP, PKD1, INTS8, LAMA5, DNAJC2, COX11, HIKESHI, ANXA2, ZBTB37, COPB1, FBF1, CCNB1, VTA1, DHX37, LLGL1, CCT3, TXNDC9, GPN1, FRMD4B, RPS24, SPCS2, TRAF7, PGAM5, MRPL54, PSAT1, GPT2, H1-0, KPNB1, CWF19L2, THOC1, NDUFS3, MTDH, PDHB, EP400, ID2, SYAP1, DEF8, DNAJC8, MRPL42, MDH1, VAT1, RPL35, SQLE, DNHD1, SEPTIN7, H1-10, PSMA3, LARP7, H2AZ1, AGO2, ZRANB2, RPL35A, OTUD6B, NDUFB8, RPS27, HMGN1, TMEM147, TMEM237, POLR2B, TMEM14B, COMMD8, PTS, HAUS1, HSPBP1, XRCC5, MACF1, CNN3, MPDU1, EXOSC9, NDUFA2, EIF5B, DYRK1B, RPL23A, SEC31A, ATP5MJ, RPL21, ARL1, NEMF, MIX23, NDUFAF8, SRSF1, STAG2, DYNLL1, EMC3, RPF2, CDK12, RPS19BP1, MAT2A, NDUFA5, BUB3, UTP14A, TTBK2, GDI2, DOHH, RPS27L, CBX5, CDC37, ICMT, WWC3, SNX2, BMS1, SF3B5, COX6C, ADSS2, IGF1R, RPL37, BBC3, RBM19, PSMD8, HSPA8, MRPL20, ITGA6, DYNLT1, CDCA7L, STMN3, ATP6V1D, FLAD1, MRPL58, RANBP1, HNRNPA3, RBX1, PLXNB2, VRK1, AFDN, COPS2, STT3B, BOLA3, DGKH, NDUFB6, ASF1B, TCEA1, S100A11, NOL8, BTBD1, YWHAE, ATP5MK, BTF3, TTK, UBXN7, NDUFB1, RPL22, PRDX1, STARD7, RHOG, AFG2B, TMEM14A, NR4A2, EEF1B2, CHD1, CALM2, RPL26, SNRPC, ABCE1, TMED9, RPL7, PRPF38A, ERF, RNF7, SYNE2, SIVA1, AMD1, NOP10, DNTTIP2, DDX3X, NUP107, UCHL5, SUCLA2, MRPS17, MMADHC, PACS1, RPL9, COXFA4, USP16, DCUN1D5, PPRC1, SHMT2, RNF44, SELENON, CTNNB1, C1QBP, TMA7, RCN2, AUTS2, THAP12, PHF14, TAF1D, GCSH, IPO9, MFN1, PPWD1, C12orf75, FNDC10, PSMB5, KREMEN1, SAPCD2, ATXN2L, GRWD1, RPN1, TRMT61A, MACROH2A1, HSP90AA1, KRTCAP2, KIAA0319L, KIAA2013, YWHAB, RALA, MTHFD2, MKS1, CDHR1, ENY2, POLR2K, FRAS1, CSRP2, TVP23B, NOL10, MAD2L1, POP4, ZMAT2, CHCHD1, FJX1, MAST1, PPAT, CDC42, PRDX3, LRIG1, ALYREF, RBM39, RTRAF, IDH3B, TWF1, RLIG1, TACC2, GGCT, QPRT, CABLES1, EHBP1L1, TEFM, RBIS, VEGFA, CKAP2, SELENBP1, EIF3M, FASTKD1, FKBP9, BEX3, HERC2, GADD45GIP1, RRP1B, EPAS1, PLXND1, TMEM132E, PSMD1, EEF1A2, CHORDC1, ARL14EP, PCDH19, ARF1, CHD2, FUS, PDCD4, PSMA2, EGFR, TOMM22, ARMC6, SRP68, MRPL15, ZNF202, EIF3E, CDK6, ESF1, NSMCE4A, SEC62, GCNT2, NAA38, HTT, HSPA9, CSE1L, MCRIP2, RBM33, CCT5, MRC2, PCLO, EIF3G, MAP3K10, H3-3B, FAU, NDUFS5, PSME3, NUP88, SPART, CDCA7, UBA2, MRPL51, DMAC1, GALNT12, GTPBP4, GNL3, GRB10, CCDC138, SPDL1, STEEP1, DOCK6, OBI1, EIF4E, EEF1D, UMPS, DCTPP1, MRPL36, RND3, SH2B3, STC2, RPL23, PGRMC1, LSG1, JPT1, PNMA2, DST, TMEM129, HMGB1, SCFD1, COPS7A, RPS2, CFAP97, HECTD4, BAK1, ZNG1B, EMC8, ZNF267, PSMA4, ITPR3, SUMO1, PLEKHM3, ERG28, CENPN, CNPY2, COMMD5, SLC39A6, B2M, RNF2, DNAJC12, MCPH1, DHTKD1, TYW3, HOXB9, TBK1, BYSL, ZWINT, PAQR8, WDR3, PGM2, YBX1, B4GALT5, VPS39, KRI1, SGO2, PTDSS1, LBR, RBM12, EBNA1BP2, GPBP1, RRP7A, H6PD, ORC5, SARNP, PRKCZ, BAG2, SLC7A1, AP2M1, JUN, SLC7A5, DDX46, PAGR1, EEF2K, PAPOLA, RIOK1, GNL2, CANT1, SMC2, PABPC1, NR2F6, SLC35E2B, POP7, NAE1, SLC30A9, SPTLC1, NIPSNAP3A, SNRPD3, MRPS23, DNAJB1, PHF5A, FAM162A, MIMS2, SETD5, UTP3, ATP5ME, ZDBF2, RPL5, FBXO41, ZNF286A, NBAS, ZFR, AP3M1, PPA1, HAX1, IGFBP5, ZMPSTE24, ATP6V1G1, ADI1, GHITM, PSMB7, LLPH, ATP5PB, TMED3, ATP2B4, RPL27A, NOL7, USP1, CSDE1, RBM27, STAT2, CD164, EIF4G2, NAA15, PPP1R8, CCND1, CRLS1, MLEC, CCNC, NOC3L, MYL6, BCLAF1, RPS3A, SLC16A1, TMX1, NOP58, ATP6V1E1, IPO5, RPL26L1, AGRN, CDC123, KIF1A, TRUB1, AP2A1, GALNT1, SLC1A4, RSL1D1, PAICS, NOP16, COPS5, LRPAP1, KTN1, PDS5A, SEC11C, POLR3G, PPIA, ERBB2, FBLIM1, PAK1IP1, LPIN2, POLR2C, SLIRP, RPS6, IMP4, FSCN1, RPL41, HDAC2, DHX15, MRPL47, HDDC2, CDC5L, THUMPD2, NCOA7, SUPT16H, C1orf52, RARS1, FBLN1, VPS18, BMPR1A, ZC3H15, HDGF, MRTO4, RNF8, CCT7, CAPZA1, CMPK1, CARS1, G3BP1, ZC3H6, STRAP, TPT1, TFRC, EI24, RBM34, PHB1, XRCC6, CDC20, CDK18, NXF1, SRP19, MNAT1, RPL34, PTBP1, CCDC47, KBTBD8, TNPO2, SLC25A17, MRPL21, CCT4, DUSP1, CXCR4, PNN, HAT1, RABGGTB, ISL2, U2AF1, FASN, TEX10, TMEM59, PHGDH, VMP1, CBL, TMEM126B, ZDHHC20, RPL10A, SERBP1, SERPINF1, CDK1, P4HB, IDI1, GARS1, UQCRB, SEC61B, SULT1A1, ARFGEF3, DDIT4, TRAM1, OGT, UTP15, ARL6IP1, ECHDC1, RPAP3, TCAF1, RPS26, WDR75, MRPL46, ASS1, HMGCS1, MRPL48, POU3F3, DCAF13, CUL9, POLR1B, LRP2, CEBPG, RPUSD1, EIF1, MYC, BRMS1, DPH3, CALR, MRPL32, UBE2N, NSUN2, DHCR24, PPIH
